Paper: PMC7138317
Gene lists read by software from the paper's tables and supplementary files (Rummagene). Names were converted to human gene symbols, whatever the organism studied; row order is not kept.

Column: pbio.3000666.s009.xlsx-fig_S5B-Unnamed_1
Caption: For the raw data, see S1A and S1B Figs and S1 Fig D-F in **S2 Data**  Numerical values underlying supporting figures.From S1A and S1B Fig, S1D–S1F Fig, S2A, S2B, S2D, S2E and S3A Fig, S3F–S3H Fig, S4A, S4B, S5A and S5B Fig, S5D–S5F Fig, S6A Fig, S6C–S6J Fig, and S7A–S7G Fig.(XLSX)  Click here for additional data file
Genes (30): BHLHE40 CCNT2 CHD2 CREB1 E2F1 E2F6 EGR1 ELF1 EZH2 FOXP2 GTF3C2 IRF1 MAX MAZ MXI1 MYC NFYB NR3C1 NRF1 RBBP5 RUNX3 RXRA SIN3A SUZ12 TAF1 TBP TCF12 TCF3 USF1 YY1
